Paper: PMC9209332
Source: Rummagene, which extracts columns of genes from supplementary tables. Genes are given as human symbols even where the study used another organism, and not in the table's order.

Column: 41417_2021_352_MOESM4_ESM.xlsx-miR-146b-Unnamed_4
Caption: Although many miRNAs were not detected in NK-EVs, several miRNAs, including miR-146b and miR-**2**  Suppl. Table 2
Genes (24): MYO6 MMP16 IL36R HNRNPD SLC5A5 ZNRF3 CCDC6 ZNF117 EGFR IL1RAP S100A12 PDGFRA UHRF1 MAT2A TLR4 NFKB1 PDGFB PAX8 TRAF6 KIT CDKN1A RARB IL6 IRAK1

Column: 41417_2021_352_MOESM4_ESM.xlsx-miR-23a-Unnamed_4
Caption: Although many miRNAs were not detected in NK-EVs, several miRNAs, including miR-146b and miR-**2**  Suppl. Table 2
Genes (43): HSP90AA1 TMEM64 GJA1 SMAD5 LDHA HMGB2 ATAT1 FZD5 CXCL12 MYH2 POU4F2 FANCG TLR2 CDH1 FOXO3 LPAR1 LDHB STAT3 PPP2R5E HOXB4 TOP1 IL6R MYH1 MT2A SOCS6 SPRY2 PTEN PAK6 TSC1 FAS APAF1 CXCL8 SMAD3 LAMP1 FOXA1 HNF1B LRP5 IRF1 XIAP GLS MYH4 KLF3 HES1

Column: 41417_2021_352_MOESM6_ESM.xlsx-Sheet1-Gene
Caption: qPCR delta CT values
Genes (8): GZMA FASLG RPL7 GNLY TNFSF10 GZMH GZMB PRF1

Column: 41417_2021_352_MOESM5_ESM.xlsx-Proteins_Identified-Gene
Caption: NK-EVs as compared to the no cytokine control condition (Fig. 5A and Supplementary Table **3**)  Suppl. Table 3
Genes (1448): EHD1 IFI35 EIF3F RRS1 IGF2R RPS3A WDR36 HNRNPH1 EIF3E TNFRSF8 PSMD8 PKN1 SRPK1 LRCH3 NAA50 S100A11 IGFBP7 RPL23 RPL15 IQGAP1 EEF2 YWHAQ ACAP1 BROX RCC2 IFNG SBSN TUBA1C RAP1A HCFC2 MATR3 CDSN SEC16A SLAMF7 MESP2 APRT TAF15 DYNLL1 RPL6 HVCN1 EHBP1L1 PSME3IP1 H1-3 LY9 ADRM1 ALDH16A1 SPATA13 PDXDC1 GZMB HRNR MFGE8 CD244 G3BP1 EIF6 SNRPG RPS18 PFDN1 HNRNPR MAP4 SYTL2 STK10 NRAS LCK ANXA5 STIP1 PABPC3 POLR1D F2 FUBP3 LNPEP CCDC22 RANGAP1 PGAM1 RUNX3 GTPBP1 VPS37B SNX2 SEC24B MAP3K11 LGALS1 TRIP13 PCMT1 MSN PDCD4 CTDSP1 CBLB GNLY RNF126 EIF2AK2 TSHZ3 EIF4A1 HBB KARS1 RBM39 SMN1 PRDX5 TLN1 TP53RK NEDD8 NLE1 RPL37A CTSC NAMPT PAK2 RPN1 SH3BP1 GSR RAD50 PRRC2C BCAP31 ACTG1 RRM2 EYA3 RHOA RPL27A TOE1 UTP18 RPL3 RASAL3 DEF6 HNRNPD POLR1G STRAP ABCB1 TNFSF14 MT2A BAZ1B TES ATP2A3 PPM1G ICAM1 CORO7 TMEM165 PCNA GNAI2 AK9 ZNF326 HBA1 NOP56 TAGLN2 HMGA1 SNRPD3 DCXR APMAP CLTC APOH RALY AJUBA LSP1 PARP1 HMGB3 RCC1 RPL38 NAP1L4 PGRMC1 CELF2 LRFN1 SAE1 TMPO RGS3 ADAM10 F11R SLC1A4 PURA NMT1 SH2D2A CLIC1 LRRC57 H3C15 YWHAE PTPN23 RFC5 SAFB PSME3 SLA2 ACTR1A SH3BGRL POLR2A SLC38A2 ANKH CMSS1 APOE BANF1 PPAN C16orf54 RARS1 SRP68 RPL27 DHX9 KPNB1 GSN AKR1A1 SCRIB ZC3H4 CD93 GREM2 FMNL1 EEF1B2 NAP1L1 ELOVL3 RECQL SLC44A2 RRAS CMAS RPL17 PI4KB UPF1 ERBIN SCARB1 CDH17 VTN ATXN2L SF3B2 USP10 FARSA MAPK3 MGAT1 CYFIP1 RPS14 CACTIN MACROH2A2 SLK PFDN5 SKP1 POTEE CHMP4A SART3 BOLA2 UBA52 NCKAP1L WDR6 SNRNP40 EWSR1 HMGN4 NRBP1 SIRPB1 KRAS HNRNPK RPS27A DARS1 PSMC1 TSG101 FAM3C ARHGEF1 OGFR HNRNPA2B1 RRAS2 EEF1D STXBP2 TAP1 SRSF6 RAP2B POLR2C TIMP1 SCAMP3 MACROH2A1 MAP7D1 CYFIP2 CAPZA1 CAST LDHB DIS3 RELA TOP2A MCM2 PURB SNX18 FAS RRP1 ARPC5 GLO1 SELPLG HEATR5B EIF2S2 EFR3A EIF2A HAVCR2 PTMA NSUN2 RPL32 CCT2 DOCK10 ACTN4 SLC30A1 MVB12A EVI2A DYNC1H1 MDH2 RUVBL2 CD81 HPRT1 ADGRB1 KLRD1 ACOT7 PPP1R18 SMC3 TRIM28 VCP ANXA1 SLC4A7 TNIK AFP TMEM120A SRGN SRSF10 SND1 TF BUB3 TBC1D10B TOMM34 INPP5D HSPA1L EXOSC8 NONO PRKD2 SNW1 RALB BST2 SRSF2 BTF3 H2AC21 S100A6 RFC2 CMPK1 CNN2 CAPZA2 NUDT21 GZMH AHCY ALDOC FN1 RAB21 MAGED4 XPO1 GPI CYTH4 YBX1 PRKDC HNRNPH3 ANP32A LAX1 FCMR HSPD1 EBNA1BP2 SAMHD1 ENY2 GLYR1 PTMS PSMD14 RBM14 SRP19 AP2B1 GNAS HCLS1 RPL28 NOTCH1 TMED9 MAP2K3 PAFAH1B3 ELOB RAP1B UNC13D P4HB LAMP2 B2M EIF3I CDK1 STXBP1 COPA RPS3 LDHA IL16 WARS1 SLC19A1 MCTS1 GID8 CCAR1 FERMT3 SLC39A10 PREX1 SLC1A5 SNRPD2 CDV3 TARDBP PRDX4 STAT1 ANK2 ESPL1 RPS4X PPP6C PPIB CARM1 UBL3 SOD1 METTL1 VAMP2 HSP90AB1 APOC3 C8orf33 UBQLN2 EML4 RTN4 ITGA6 TMC8 SPTBN1 IGSF8 LARP1 DOCK2 TUBA4A SARNP PSTPIP2 EIF3D EIF2B4 NPTN GZMK CD53 STX3 PPP1R14B DDX3X FABP5 GBP2 HLA-E PPP1R16B FUS SLC38A5 GNB1 LCP1 BAG6 G6PD PTCH1 ITGB2 EIF3H EIF4A3 TTC1 SYNGR2 MCM5 NOP16 HMGB1 CSDE1 GAPVD1 HPX EIF2S3 RPL31 RPS26 H3-3A CMPK2 HNRNPAB H2BC12 LAT EXOSC10 FLII OLA1 PIGG SH3GLB1 ERH MLC1 SNU13 LRRFIP1 PLEKHO2 RAB1B CLSTN2 CLNS1A CCAR2 GRHPR METTL13 ESPNL RDX EIF4A2 PDGFRB VPS28 RPS28 CD37 EIF3B PBXIP1 ELAVL1 PSMD13 VIM COL14A1 EXOC4 ABCE1 RPS20 ANXA6 PDXK RPS10 TRMT1 STOM DSP HSD17B10 CC2D1A SNRNP200 FLOT1 EIF4H CCL5 SNRPD1 SRI PFDN6 SIRPG TTLL12 TENM3 CD63 DNMT1 C4A PRDX1 MTPN SF3A3 DDX1 DDX39B RPS9 RTRAF DIP2A CDK2 ZNF777 AAK1 TPI1 GIMAP6 DRG1 GLUL OGA PUF60 SNRPA1 CCT3 LDHAL6B PFKP ANXA11 S100A10 CANX ALDOA CHMP5 TP53BP1 PYCR3 HSPB1 ACTR3 CD38 LAT2 FKBP5 SSBP1 MTA2 EPRS1 DEK HINT1 TYMP SFPQ COL18A1 GANAB SLC4A2 TNK2 HDGF CCT8 ARPC3 RFTN1 PIP4K2A DOCK8 GBP5 CTPS1 SRSF11 HNRNPL KIFC1 EFHD2 PPIA COL6A3 GPC6 MRFAP1 TMSB4X ROCK2 PARK7 WIPF1 ITGA4 FAU TIA1 CHORDC1 FTL IRF4 PSMC5 RPL34 MCM4 RPS2 RSL1D1 CNP MCM7 H2AC4 BOP1 BATF3 ECE1 LRRC47 PTPRA NSUN5 RNH1 M6PR JPT2 MAT2A RPL4 GNAI3 DNAJB11 ELOVL5 TPP2 UCK2 HIVEP3 GLIPR2 AARS1 DPP3 FUBP1 UBA1 TKT ACSL4 DNAJA2 SNRPB RAC2 SLCO4A1 VAMP5 PTPRC GRK2 TAPBP HSPA9 PRDX6 STMN1 DHX16 RPS17 AP3S1 KCNJ2 OSTF1 SSR4 PKP1 UBL5 AHSA1 RPL30 RPL35 DYNC1LI1 GAPDH H1-10 LSM4 RPS11 DNAH2 CDC42 GSDMD PEF1 PABPN1 H1-1 CPOX GFUS PSPC1 RPA2 MYOF RPS6KA3 GPSM1 SUPT5H TMEM109 STK39 IQGAP2 RPS24 FDFT1 DNM1L CBX3 NUDC CDK6 RAB5A RPL36 SGTA CD160 PIK3AP1 MVB12B ZNRF2 NACA TUBB4A NUDT18 ITGB1 GATAD2A SF3B1 SLC2A3 CACYBP CDC37 ST13 PSMD1 NUCKS1 TPM4 THEM6 TRMT6 AK2 WAS CDK5 MCMBP NCSTN DDX17 DNM2 RPS23 NCAM1 CD47 PDCD5 STK4 HLA-A UBE2M RBM4 PSME1 USP5 GC TSC22D4 WTAP EEF1G TFRC RAP2A ZMYM3 PTK2B CD2 BUD31 SLC16A1 RPL19 AIMP1 PFDN2 HNRNPA0 KCTD10 H2AX H1-2 RPS7 SERPINF2 PSMD7 CHTOP GLIPR1 COPG1 RPL7A PTPN7 RAC1 MAPK1 KSR1 SUZ12 SLC39A14 EXOSC6 FTO ARG1 ABI1 DDX18 MYO1G NUBP2 SEC23B EMB ENDOD1 NSF PLP2 RPS21 CDC40 KLRC1 UBAP2L ABCF1 HP1BP3 A2M ADGRL2 CD44 PDLIM1 PFN1 SMC1A RPN2 CYRIB GOT1 CALM3 NLN HSP90AA1 CCDC69 ZDHHC5 TPT1 SH2D1B FLVCR1 IFI16 JCHAIN MYO6 RBM38 TPX2 RAB1A SASH3 HSPA4 CISD2 PSMA1 OASL MX1 LASP1 RPL36A GTF2I SBF1 USO1 UBA2 NEFL RAB10 SLC7A1 H1-5 CPSF7 AHNAK RANBP3 CNBP GATAD2B SNRPA SRSF7 STX11 LARS1 HSPH1 LMAN2 TAF10 ZFR ANXA2 PIP5K1A UBE2I SMNDC1 FLG2 NIT2 ANP32E MRTO4 TXLNA LTF HNRNPDL TOP1 LPXN C3 ARHGEF6 KIF5B DIAPH1 RPS6 TARS1 TUBB PTPRJ PPA1 EEF1A1 HDAC7 OXSR1 TBCA RPL13 RAD21 NASP SMARCA4 CCT7 SUB1 MT1X RPS4Y1 RPL10A VARS1 TOR1AIP1 NPM1 HMGB2 HNRNPC WASF2 QRICH1 VASP RNF149 RALA XRN2 IL2RB ARHGAP45 KHSRP UBXN1 WDR1 ANXA7 CNDP2 MIF RPLP1 ABI3 CLTA TRIM56 KPNA2 ATP2B4 RNF213 CLIC5 TMOD3 SNRPE ACLY RPA1 CNPY2 PDIA4 RPS8 GAK DPYSL5 EIF4G1 PSMD3 TRA2B DNAJA1 PPP6R1 PSMC3 EVL IPO4 EIF3K CIAPIN1 POLR1C GSPT1 PSMD2 HNRNPM RAB7A UNC45A PPIL1 SEPTIN7 NOTCH2 PRKCSH AP3D1 RBBP4 PRDX2 HUWE1 RPL18A IPO8 HCFC1 GPRIN3 CCT5 CHAF1B H4C1 POLR2E HNRNPUL2 PGRMC2 SERBP1 PRPF19 EIF3C EIF5B EZR SAMD9L ILF2 TECPR1 DDX21 HNRNPUL1 GCN1 PEBP1 DDX5 ITGB4 SPPL2A PDIA6 EIF3L SH2D1A CHD4 MECP2 ATP1A1 COTL1 GALE HTATSF1 CAPNS1 MYH9 ILF3 PICALM SEPTIN9 GBP1 FCHO1 RAB14 NAA10 CSNK2B PDCD6 PTBP1 MAN1A1 NOP2 EPB41 IPO7 TTN LRRC58 FYB1 BIN2 RPL18 CFL1 FGD6 CCT6A ZDHHC18 NHP2 ENO1 CD200R1 NARS1 ILK PSMA6 KHDRBS1 SLC3A2 PDIA3 CALR RACGAP1 RPL14 LYN CPNE1 GPS1 MYO9B NANS RTCB UGP2 RAB5B SUPT6H CAPZB AIMP2 DNAJB1 TBC1D10A PHB1 ECPAS CLEC2B H2BC26 TMC6 GYG1 TERF2IP SNRPF ABCF2 RAB5C SLC44A1 FLNA VPS4B CHCHD2 DPYSL2 RBM12 GTSE1 CDKN2A RPL24 GAR1 OTUB1 SF3A2 SRM IL21 DSG1 STUB1 GZMA PPP2R1A UBE2N SMC2 COPB2 RHOC ACP1 TXN GART EXOSC9 RPL7 GNL3 CLU AGFG2 NME1 LCP2 PGM2 RPS25 SYNCRIP STXBP3 CD226 RPS15 HSPG2 RNASEH2C TUBB4B APEH COPS3 ACTL6A ARHGDIA LILRB1 SMG9 LAP3 DHX15 CALML3 YWHAG RBMX GIMAP5 ARHGDIB PPP1R12C RACK1 MPLKIP SLC7A5 TCF7 BDH2 DMBT1 GOLGA7 GTF3C2 PSMC2 HNRNPH2 RPL21 GET3 KCNAB2 CD3E PGD TMED10 BSG IMPDH2 COPB1 PSME4 HDAC2 RAP2C TPM3 ACTBL2 HLA-C ATIC ERP29 STARD9 CCT4 HMGN2 MTHFD1 GZMM RPLP0 DCTPP1 MAT2B MGAT2 SMAP2 STAU1 GSK3A RTF2 PCBP2 RGS19 CEACAM1 FBXO6 USP14 SACS PFDN4 POLR1A ITIH2 SRSF3 CD6 PSME2 RAP1GDS1 TSLIG3B NDRG1 GNL1 SNAP29 XPNPEP1 ITGB7 RAB8B HGH1 EHD4 RPL9 STAMBPL1 HABP2 GDI2 PES1 BCL2 CRKL RANBP1 IFITM1 ALB CALML5 DDB1 SLC2A1 STX4 ABRAXAS2 PNPO RPS13 YARS1 SPN ARL6IP5 ALOX5AP NAPG TCP1 NUCLEOLIN VAMP8 ATP6V1A SRRT VGLL4 SURF4 CAP1 NOP58 GRK4 ACAA2 RPUSD2 PAICS CDC42SE2 FRYL ZYX BAHCC1 HSPBAP1 SNTB1 ESYT1 SRRM2 ARID3B LUC7L2 MLEC PRPF6 CSTF2 EIF4B XRCC1 PELP1 RPL29 ACTR2 PML NAA15 HNRNPA3 THOC6 POLR2B ADGRG1 ITGA1 FBL RAVER1 CCR1 APOL2 ABCC1 IL2RA NIBAN1 SF1 MZB1 HLA-B GNA13 SRSF1 PNP BYSL SEC23IP EIF2S1 RPS15A GSPT2 ARHGAP30 SATB1 RRP15 CD99L2 RPS19 ARHGAP1 CPD PTPRCAP PRMT5 PSMD4 DCD RAB8A ZAP70 CHST11 HELZ2 STAMBP ZC3HAV1 PRPF8 FKBP11 RPS5 FEN1 WDR74 HSPE1 PSMC6 RCSD1 SPTBN4 GPR68 INS DAZAP1 FLOT2 LYAR NUP93 GCC2 APOBR PKM COPZ1 PTH2 BABAM1 VAMP3 RUVBL1 MUC19 EIF4G2 CD48 CHMP1A BAZ2A VBP1 DYNC2H1 TRIM25 RPL5 HSPA5 CD7 EIF3A DDX47 CHAMP1 ADAR MAPRE1 XRCC6 SSB LSG1 PRKAR1A ARPC4 UQCRC2 RFC4 RPS12 AP2A1 PSMD9 SEC61G MYL6 RANBP9 PLSCR1 UBE2S ACAT2 GNAO1 PABPC1 PLEKHA6 U2AF1 SEPTIN6 H2AC14 SHMT2 PDCD6IP RPS16 PPIAL4G ADAM15 SYNE1 NFATC2 NAT10 SLC9A1 SRP14 PA2G4 DIP2B HNRNPA1 HDIP1 ALCAM CBL COQ6 SEC24C ITPA DNAJC7 AP1S2 PPP4R2 U2SURP PIK3CB AP1S1 PACSIN2 USP16 CAPRIN1 HSP90B1 BRIX1 GSTP1 CSE1L TBX21 NCAPD2 PSMC4 AK6 CPSF6 GMFG DBNL CNOT9 LRP8 PSMD11 PSD4 DSC1 ARF6 GPR183 LIMD2 LAMP1 YWHAZ MCM6 ARPC1B TBCB NME2 SH3BGRL3 EIF2B3 ELOVL1 RHOG HERC5 RPL26 RPL35A RPSA UBE2O PHF20 FAH PCBP1 CIB1 YWHAB RAB35 CLASP1 SCAMP2 EIF5 RPL12 LRRC59 TIGAR RPL10 ANXA4 RPL22 CTSW PPP1CC FASN DPP4 FKBP4 CD99 POLR1F MYBBP1A MSH6 YWHAH AAR2 BZW1 TTC4 ARPC5L APEX1 GPSM3 SRSF9 UBASH3A TGOLN2 APOBEC3C GNB2 PPP1R12A RPL23A TALDO1 FARSB CORO1A PRKAR2A MYO1F CGAS CAD CPSF1 METTL26 CST7 USP7 RNPS1 HNRNPF H1-4 PTGES3 IST1 RPLP2 PLSCR3 ESD CASP14 LYZ HSPA8 MCM3 CAT LILRB2 CMTM6 PRF1 RPS27 SERPINB1 S100A4 RAN PHPT1 RBM6 EML5 RPL37 MDH1 SMC4 ATP1B3 NUBP1 DKC1 RPL13A ITGAL H3C1 RPL8 CAPN2 NAPA FAAH2 H2AC18 BMAL1 SF3B3 CCL18 MYH14 COL3A1 ADSS2 CDC42SE1 TM9SF3 PHF5A PDCD10 DHX30 PSMB1 GOLIM4 ATP5F1B HYOU1 RPL11 EHD3 RPL36AL NHERF1 EFTUD2 ARRDC1 CSK JUP TBC1D10C LMNB1 DBI MBD3 DUT TRMT112 SRPRB S100A9 PGK1 JPT1 TRAT1 GMPS TXNDC17 NOP10 CLTB SNTB2 XRCC5 HNRNPU SNAP23 PPP1CB UBR5

Column: 41417_2021_352_MOESM5_ESM.xlsx-Proteins_Quantified-Gene
Caption: NK-EVs as compared to the no cytokine control condition (Fig. 5A and Supplementary Table **3**)  Suppl. Table 3
Genes (1331): AP2B1 HELZ2 TES SAMHD1 MYOF PRF1 SH3BGRL SURF4 EIF3B VPS28 PPIA CAPZA1 RPL23 RPL19 ATP2B4 HCFC1 GIMAP5 CNP RPS27A NARS1 BAZ2A CCT4 COPA PML TPM3 ITPA ZDHHC18 MLC1 DPP4 CD6 SLC39A10 APEH GLYR1 MDH2 BTF3 STX3 BOP1 DYNC1LI1 STK10 TALDO1 SLC4A7 CPSF7 FARSA CNDP2 ACAP1 SPATA13 FCHO1 SNRPA NCKAP1L PLSCR3 NME2 H2AC18 KPNB1 STK4 SPTBN1 EIF6 RPL37 DDX18 ATP5F1B PRDX6 PACSIN2 GSDMD TSG101 WDR36 EIF3C NCSTN PTBP1 CDC40 DDB1 CD7 RPL27A PABPN1 RPS8 MGAT1 FDFT1 NUP93 EEF2 ARG1 CHAF1B RPS4Y1 NCAM1 COPB1 CCT3 ARRDC1 PHF20 HYOU1 CCT8 LAMP1 NRBP1 LUC7L2 PTK2B SPN EIF2S2 CNPY2 TOP2A YARS1 HNRNPH1 USP10 YWHAH SNRPD1 HNRNPUL2 SRP19 STXBP3 ARPC4 LYN TPX2 S100A6 HNRNPH2 ERH ILF2 ABI3 PDCD6IP AAR2 RAC1 RPL18 DDX17 CISD2 S100A9 H1-2 NUDC SLC38A2 DYNC1H1 PRKCSH NSF DIS3 RNH1 EBNA1BP2 RBM38 ITIH2 PIP4K2A SSBP1 COPS3 EFHD2 EML4 ZC3HAV1 RPS20 CCT6A GC GSR NAA10 WARS1 SBSN MSH6 KPNA2 PRKAR2A GSTP1 GALE ERP29 CCDC22 RPL5 PFDN1 PSMC4 RPLP0 SSB RAB1A HNRNPA1 PRPF6 RBM4 CMTM6 DNM2 PAICS DARS1 H1-4 APOC3 MT1X B2M MYH14 TKT CELF2 CDC42SE2 CIAPIN1 NACA PPM1G SNRPD3 PSMD4 GPS1 EIF2B4 RPL15 ARHGDIA PPP1CB DNAJA2 FLNA CAT GATAD2B VAMP2 DNAJB11 RPS2 FUBP1 RPS18 YWHAE COPZ1 NAPA CDV3 PDXDC1 BAHCC1 H3C1 TBCB HSPB1 RPUSD2 ARHGAP30 GREM2 RTN4 PRKDC UBA2 AP3S1 ANXA4 DHX16 IL21 CD3E RPL32 MVB12A ELOVL5 AJUBA TAF15 RRS1 RPL4 SUPT6H SBF1 COL6A3 PUF60 CYFIP1 HBB DSG1 APEX1 ZYX MIF RCSD1 IGF2R CDKN2A GLO1 LYAR SERBP1 RNF149 GNLY RPL3 LDHAL6B STIP1 EML5 GANAB NHERF1 SRI MYO1F POLR2C EHD4 CLTA ENDOD1 SMAP2 UBA52 KLRD1 RFC5 HSPE1 JPT1 STUB1 STAMBPL1 ITGB1 AFP CD53 CFL1 DKC1 TTC4 MLEC MAT2B RPL27 EXOSC8 GZMA SEC23B PEBP1 MESP2 RPL31 WASF2 SNAP23 RANBP3 RPL34 PFDN5 METTL13 RBM14 ENY2 M6PR RPL29 RAB10 BATF3 ACLY RANBP9 METTL26 EIF4G1 RPL13 ANXA1 PPAN UBASH3A EIF2S1 CARM1 APMAP STAU1 CAPZA2 TAPBP HRNR CD93 PRDX2 TIMP1 PSMD8 RPS6KA3 HP1BP3 OTUB1 GAPDH LAMP2 UBE2N RRAS2 KSR1 FAM3C MPLKIP HMGA1 PKM H2AC14 FRYL TRMT1 ABCB1 CDK2 IPO7 NONO SF3B2 IRF4 NUBP1 POLR1C ESD RAP1A RPS19 GZMH PSMB1 PSMD7 PDIA6 SH2D1B ADAR PIK3AP1 AKR1A1 PSMD14 CD244 BOLA2 GAR1 SNRNP200 NMT1 NUCKS1 PPP6R1 EXOSC9 EIF5B RPS17 RPL10A DHX30 ANXA7 USP14 TNFSF14 ELAVL1 RPS15 IFNG HLA-C SLC38A5 NAP1L1 STXBP2 UBE2O SMG9 RRP15 UBL3 OLA1 RAP2C NAP1L4 TNK2 LMNB1 LASP1 AHSA1 CCL18 LILRB1 RPS21 RPL21 LAP3 SHMT2 RCC2 MCM4 FUS IL16 CAST PPA1 FCMR PNP GTF2I PLSCR1 TUBA4A PFDN6 BAZ1B CNOT9 SRSF2 EIF2B3 VGLL4 BZW1 HTATSF1 SRSF7 ANXA11 LSP1 LRRC59 SLC16A1 RPS3 RPLP1 HEATR5B TERF2IP FKBP5 FLOT2 HSP90AB1 ATXN2L RNPS1 HSP90AA1 RANGAP1 RAB5B GZMB RAB21 PDGFRB YWHAG SF3A2 VASP ABCF1 CALML5 GPRIN3 ILK U2AF1 HVCN1 GID8 CALR SRRM2 CACYBP EIF4A3 USO1 ESYT1 HSPA8 RPL22 CACTIN IMPDH2 F2 MRFAP1 SRP14 FBXO6 IQGAP2 GPSM3 DNAJC7 TOE1 PRPF8 DDX47 WTAP ALDH16A1 RPS7 DEF6 COPG1 SNRPF KRAS NOP2 RPS3A RPL36AL EIF3E CSDE1 GAK MZB1 AK6 UBAP2L SOD1 DEK SLC2A1 C8orf33 RPS13 TBC1D10B FKBP4 ABCC1 PARP1 RPL13A EIF5 PRRC2C HSPG2 OSTF1 GBP1 YWHAZ GRHPR CTSW ARPC1B RPS5 PRDX1 EPB41 UBXN1 RSL1D1 COL14A1 SNRPA1 PSMC1 TGOLN2 TFRC RASAL3 PFDN2 CDH17 PPIAL4G WIPF1 HNRNPA0 RPS27 POLR1A STAMBP UBE2S PCMT1 GNL3 GLIPR2 LRRFIP1 PTMA ITGA4 G6PD PURB AGFG2 CORO1A CGAS RPL12 GPR68 TCP1 BUB3 MSN GZMM LRRC47 HNRNPF SLC30A1 CPD CDK5 PDXK HNRNPR SRGN JCHAIN PSD4 RHOG VPS37B SRSF3 COTL1 RGS3 HSPD1 SRRT TTC1 SYNCRIP UCK2 CCAR1 SLC44A1 MECP2 DDX39B PDCD4 PDCD10 DOCK2 CDK1 MYBBP1A MTHFD1 PSPC1 ARF6 PARK7 WDR74 SEPTIN9 HPRT1 NCAPD2 TRAT1 CAD PHF5A CCT2 GDI2 UPF1 BABAM1 PSMD9 PPIB DUT IST1 TPP2 RPS11 LCP2 EHD1 ABCE1 ERBIN CDK6 SELPLG OGA ALOX5AP NPTN RAB8B H1-1 ALB NIBAN1 PGK1 PFKP CAPRIN1 CCDC69 MTPN PSME4 DNAJA1 PDCD6 EIF3H PYCR3 OXSR1 HMGB1 ZNF777 EEF1A1 ACTL6A ACP1 RAN SRSF10 TMOD3 AIMP2 ARHGAP45 DCD TMEM120A RPL10 RUVBL1 CHD4 RECQL IL2RA DHX9 SH3BGRL3 GBP2 KCNJ2 CLNS1A SLC1A5 SMN1 PSMD11 TRIP13 MATR3 GPC6 FAU TMPO NHP2 ACAT2 H4C1 RAB5A ITGA1 RNASEH2C MYO1G EIF4A2 BIN2 IL2RB DHX15 ADAM10 EIF3L IQGAP1 PTCH1 EEF1G HNRNPA2B1 TM9SF3 GPR183 RPL36A ECE1 TXLNA TBCA ZNF326 NUDT18 MTA2 LCK EFTUD2 ANK2 SMC4 U2SURP WDR6 CMPK2 KLRC1 DDX5 SATB1 EIF4B RGS19 NDRG1 F11R SMC2 MAT2A SLC44A2 RPS9 RRAS PPP1R18 MCM5 PSME3 S100A4 CD160 CSTF2 BST2 SUB1 HSPH1 ADAM15 RBMX RAP1B GIMAP6 CBLB ARPC3 PICALM NAT10 SRSF9 GMFG MAN1A1 BSG PABPC1 PRKAR1A NOP56 SUZ12 GET3 RPN2 VAMP8 ACSL4 GNAS RPL36 CTSC ARID3B FTO ABRAXAS2 ITGB2 CHMP5 XPNPEP1 PSME2 SGTA LILRB2 IFITM1 EHBP1L1 CD48 NASP RELA H2AC4 DPYSL2 BUD31 MBD3 FMNL1 DPYSL5 GZMK LRRC57 RAB8A PCBP2 CBX3 ARL6IP5 HNRNPAB RPL38 RAB35 SIRPG AK2 SCAMP2 TUBA1C BRIX1 GRK2 ARHGAP1 PPP6C S100A11 LNPEP RPS6 DBI CMAS RPL14 HAVCR2 ILF3 CTPS1 TP53RK RDX SRP68 GNL1 ITGA6 CD99 HMGN2 ELOVL1 PDIA4 CLIC1 EWSR1 INPP5D PRDX5 RPL37A TMEM109 CD200R1 SF1 EVL RNF213 CDC42SE1 POLR2A TNFRSF8 GTPBP1 GNB1 CDSN ANP32E PHB1 CSE1L CD47 CPNE1 PSMC5 CD38 ATP2A3 TAP1 APOL2 BCL2 NUCLEOLIN RAC2 VAMP5 PLP2 SLC39A14 EIF3I CRKL CPSF6 C16orf54 SYNGR2 PCBP1 GSPT1 USP16 SUPT5H BDH2 ADRM1 POLR1G AP2A1 TAGLN2 H3C15 EIF3A FKBP11 EEF1D ITGAL RFTN1 TARDBP PGD PTPRC FGD6 PSTPIP2 SNRPE PA2G4 FLOT1 CHAMP1 MCM6 STRAP RAP2A PSMD13 TIA1 ALDOA CYFIP2 SLC3A2 RPS15A SRSF6 ST13 SAE1 RPA1 SERPINB1 FEN1 ATP1B3 CHORDC1 SND1 MYO9B CCL5 PDLIM1 H2AC21 ATIC FN1 GPSM1 SMARCA4 CEACAM1 VARS1 CMPK1 FABP5 XRCC6 CASP14 CD2 CD44 WDR1 STAT1 HSPA4 XRCC5 EIF3F GOLGA7 ANXA5 MAPRE1 HMGB2 PDIA3 RANBP1 SLAMF7 GFUS ALCAM H1-5 SAFB RAB14 MVB12B PCNA GART CCT5 RACK1 TMED10 POLR2E CHMP4A ARPC5 CIB1 H3-3A ACTN4 MAP4 CSNK2B PIK3CB EMB USP5 MAPK3 RPL23A GAPVD1 GNAI3 RPL6 HNRNPM LMAN2 HLA-E ACTG1 ELOVL3 TOP1 RPS14 CALM3 NOP58 PSMD2 EIF4H GATAD2A ARPC5L HPX SCAMP3 LYZ A2M SH3BP1 KHDRBS1 INS SNTB1 PAFAH1B3 RPL24 KCNAB2 YWHAQ SACS MAPK1 TSC22D4 RAB5C HGH1 AIMP1 SMC1A PPIL1 PES1 EIF2AK2 ARHGDIB BYSL P4HB LSM4 ATP6V1A ITGB4 MACROH2A1 MYH9 HSP90B1 SLC19A1 RALY GPI STOM LARS1 HCLS1 PGRMC1 PEF1 TYMP CNN2 BCAP31 USP7 SNRPD2 TOMM34 VIM STX11 LGALS1 RAD21 TPM4 DCTPP1 CAPNS1 CHMP1A RPS24 FBL TMSB4X SPPL2A HNRNPUL1 CMSS1 PSMD1 TSLIG3B TTLL12 RNF126 CLU LDHB SAMD9L POTEE PSMC6 FTL PHPT1 DSP IFI35 RAD50 EIF4A1 POLR1D TNIK CD81 RHOC SLC7A5 RPL7 SPTBN4 TPT1 FUBP3 ICAM1 PPP1R16B EXOSC10 NOP10 HLA-B DSC1 PSMC3 CNBP CDC37 APOE MX1 PKN1 LSG1 MAP7D1 NFATC2 ADGRG1 GLIPR1 CBL CAPZB HLA-A TRMT6 SEPTIN6 ZAP70 CPOX BANF1 PGAM1 RBM12 VBP1 SEC24C PDCD5 PNPO PTMS FYB1 SEC23IP RPS28 NUDT21 RPS4X PAK2 PSMA1 MCM2 EXOSC6 ZNRF2 LTF EYA3 CCAR2 C3 RPSA RPA2 RFC2 PPP2R1A TMEM165 ANXA6 STARD9 MT2A IGSF8 SEC16A ACTR2 DBNL PFDN4 CLSTN2 RTF2 STK39 NAA15 RPS12 CST7 FAH SNRNP40 UNC13D RRP1 SNU13 CYTH4 H2AX MAP3K11 NUBP2 HBA1 SF3A3 NOTCH2 RTRAF POLR2B SH2D1A MCMBP KHSRP RBM39 ALDOC DNM1L CANX ANKH AK9 RACGAP1 RPS25 SRSF11 EZR XPO1 RTCB POLR1F SH2D2A XRN2 H2BC12 ACOT7 GTSE1 MYO6 GNA13 VTN PTPRA FLII EIF2A KIF5B NAMPT HNRNPDL BROX SLK HABP2 UBE2M RPS26 SF3B3 BAG6 GNAO1 SCRIB FAS RALA NAA50 ACTR3 TUBB4B DNAJB1 EVI2A SEPTIN7 TTN H2BC26 AHNAK MCM7 YBX1 PSME3IP1 PREX1 MYL6 NAPG SASH3 ITGB7 MFGE8 PBXIP1 TLN1 ABI1 SLC4A2 CLEC2B PTPRJ HNRNPU OASL CLTB HNRNPK HNRNPA3 RCC1 RPL35A LDHA TRA2B TF ADSS2 DRG1 RPS10 TSHZ3 RUVBL2 CAP1 EIF3K RBM6 TUBB ACAA2 LIMD2 GCN1 SEC61G RPL17 NSUN5 FLG2 H1-3 TRMT112 RPL8 RARS1 UTP18 HDGF RRM2 PIGG GNAI2 NOTCH1 UBA1 SH3GLB1 WAS FARSB KARS1 APOH UGP2 LY9 DYNLL1 STMN1 RBBP4 AHCY EPRS1 TARS1 EIF2S3 NLE1 PRPF19 SRM CHTOP SNAP29 RPL30 RAB1B CHCHD2 RPL28 FLVCR1 SFPQ HDAC7 DDX3X RHOA PFN1 SCARB1 HINT1 RPL26 HSPA5 VCP SRSF1 NPM1 HNRNPL DDX21 RPL18A NRAS PSME1 MUC19 RPL35 HSPA9 STX4 ENO1 RAVER1 HNRNPC RPN1 SLC1A4 PTPN23 ESPL1 LAX1 LAT2 EIF3D LCP1 GNB2 TRIM25 MRTO4 LAT AARS1 HNRNPD FERMT3 PPP1R14B SNW1 ELOB SLC2A3 SLC7A1 LARP1 GBP5 TBC1D10C PLEKHO2 ANXA2 PURA C4A MGAT2 CYRIB CLTC PTGES3 APOBR TOR1AIP1 PGRMC2 CDC42 HUWE1 RAP2B CD37 RAB7A DIAPH1 SKP1 TRIM28 IFI16 GMPS PRMT5 COL18A1 NSUN2 SIRPB1 ATP1A1 DAZAP1 HNRNPH3 PELP1 LPXN GYG1 AP3D1 LRP8 DIP2B PSMA6 SNX18 HMGN4 HDAC2 DMBT1 PSMD3 RALB SMC3 LRRC58 PSMC2 TMC6 TBX21 CD63 ARHGEF1 RPS23 CSK ABCF2 EEF1B2 RPS16 APRT SLCO4A1 RPL7A RPLP2 TBC1D10A CD226 SARNP CCT7 GSK3A ACTR1A G3BP1 SNTB2 SNRPG TXN ZC3H4 PPP1CC NANS EIF4G2 PTPRCAP H1-10 SRPK1 IGFBP7 YWHAB SSR4 CHST11 CORO7 SNRPB NME1 NEDD8 ZDHHC5 RPL11 LRCH3 RPL9 IPO4 TPI1 CCR1 SART3 MCM3 APOBEC3C S100A10 GLUL OGFR FASN PIP5K1A GSN
